Paper: PMC12506357
Source: Rummagene, which extracts columns of genes from supplementary tables. Genes are given as human symbols even where the study used another organism, and not in the table's order.

Column: 12879_2025_11598_MOESM3_ESM.docx-0-Unnamed_0
Genes (42): A2M, C1QA, C1QB, C1QC, C1R, C2, C3, C4B, C4BPA, C4BPB, C5, C5AR1, C7, C8A, C8B, C8G, C9, CD46, CD55, CFD, CFH, CFHR1, CFHR2, CFI, F12, F13A1, F13B, ITGAM, ITGAX, ITGB2, KLKB1, KNG1, MASP2, PLAT, PLAUR, PROS1, SERPINA1, SERPIND1, SERPINE1, SERPING1, VSIG4, VTN
